Paper: PMC7163079
Gene lists read by software from the paper's tables and supplementary files (Rummagene). Names were converted to human gene symbols, whatever the organism studied; row order is not kept.

Column: mmc5.docx-0-Gene
Caption: differentially expressed genes between samples with and without aUPD regions at the same locus (**Supplementary Table S5**)  Supplementary Table S5Smallest Overlapping Regions of aUPD and Genes in Those Regions That Were Associated with Survival
Genes (66): CIMIP2B, IZUMO3, ENHO, RANBP6, STOML2, IFNK, GTF3C4, CCL19, IL11RA, RUSC2, BNC2, YWHAE, DNAJB5, BARHL1, TTF1, FANCG, GBA2, CA9, HINT2, KIF24, SIT1, OR2S2, SIGMAR1, CREB3, TEK, RIC1, TESK1, TUSC1, MED27, HS3ST3A1, GALT, CD72, NUDT2, NTNG2, NXN, RECK, NPR2, DCTN3, VCP, RLN2, NFIB, SETX, TPM2, DNAI1, OR13J1, TLN1, TMEM8B, ATOSB, MOB3B, RGP1, DDX31, HRCT1, CNTLN, MYORG, CCL27, SPAG8, CCL21, RLN1, CCDC107, SMARCA2, ACTL7B, PIGO, ARID3C, UNC13B, CDKN2A, CNTFR
